Gene lists read by software from the paper's tables and supplementary files (Rummagene). Names were converted to human gene symbols, whatever the organism studied; row order is not kept.

Genes (18): LMO7, HIC1, STIM2, LNPK, PRKCE, PELO, THUMPD2, DYNC1LI1, SLITRK5, PTCH1, DCLRE1B, HIPK3, DSC3, DLC1, NUP35, TEX29, CACNB4, ETF1
Column: 41467_2021_Article_21952.nxml--Nearest_gene
Caption: We next tested all the **1**  New associations from the GERA cohort analysisOR (CI 95%)LINC02044DLC1ETF1PTCH1TEX29DSC3DCLRE1BCACNB4CRAT8PELOLMO7LOC102723886STIM2LNPKLINC00928HIC1LOC102723427THUMPD2LOC100507657PRKCEHIPK3SNAR–A12NUP35DYNC1LI1RDH10-AS1SLITRK5

Genes (21): B3GLCT, ACAD10, TNFRSF10A, TGFBR1, MMP9, CFI, VEGFA, ABCA1, SLC16A8, RAD51B, C3, LIPC, CETP, CFH, ARHGAP21, C9, CIMIP1, COL8A1, APOE, COL4A3, TRPM3
Column: 41467_2021_21952_MOESM4_ESM.xlsx-3_Power_Comparison_Macular-Unnamed_4
Caption: “Methods”, we retained 56,637 individuals with European ancestry for further downstream analysis (Supplementary Data **1**)  Supplementary Data 1–10

Genes (17): NUP35, CACNB4, PRKCE, HIPK3, ETF1, DYNC1LI1, SLITRK5, LMO7, PTCH1, HIC1, DSC3, TEX29, THUMPD2, DCLRE1B, STIM2, DLC1, LNPK
Column: 41467_2021_21952_MOESM4_ESM.xlsx-6_Colocalization-Unnamed_6
Caption: “Methods”, we retained 56,637 individuals with European ancestry for further downstream analysis (Supplementary Data **1**)  Supplementary Data 1–10

Genes (12): SRR, CCDC80, PELO, SULT2A1, PTPN22, TICRR, ETF1, AP4B1, DPH1, DLC1, KIAA1549L, EPAS1
Column: 41467_2021_21952_MOESM4_ESM.xlsx-6_Colocalization-Unnamed_9
Caption: “Methods”, we retained 56,637 individuals with European ancestry for further downstream analysis (Supplementary Data **1**)  Supplementary Data 1–10

Genes (27): THUMPD2, PTCH1, FAM53C, BCL2L15, DPH1, KDM3B, ITGA1, TNFAIP6, NEB, CSTF3, PLIN1, PTPN22, CHN1, LY96, DLC1, DYNC1LI1, ETF1, CABP5, RBM43, SIDT1, ARL5A, MESP1, PEX11A, CTNNA1, SRR, STAM2, PELO
Column: 41467_2021_21952_MOESM4_ESM.xlsx-6_Colocalization-Unnamed_15
Caption: “Methods”, we retained 56,637 individuals with European ancestry for further downstream analysis (Supplementary Data **1**)  Supplementary Data 1–10

Genes (11): ITGA1, NUP35, ETF1, CACNB4, TEX29, SLITRK5, THUMPD2, HIC1, LMO7, DCLRE1B, DSC3
Column: 41467_2021_21952_MOESM4_ESM.xlsx-8_Replication_UK_Biobank-Unnamed_3
Caption: “Methods”, we retained 56,637 individuals with European ancestry for further downstream analysis (Supplementary Data **1**)  Supplementary Data 1–10

Genes (9): DCLRE1B, HIC1, THUMPD2, LNPK, PRKCE, TEX29, PELO, ETF1, STIM2
Column: 41467_2021_21952_MOESM4_ESM.xlsx-9_UK_Biobank_biomarkers-Unnamed_1
Caption: “Methods”, we retained 56,637 individuals with European ancestry for further downstream analysis (Supplementary Data **1**)  Supplementary Data 1–10

Genes (6): CETP, ABO, JAZF1, WDR36, ETF1, TRIB1
Column: 41467_2021_21952_MOESM4_ESM.xlsx-10_Cross-phenotype-Supplementary_Data_10_Cross-phenotype_associations_results
Caption: “Methods”, we retained 56,637 individuals with European ancestry for further downstream analysis (Supplementary Data **1**)  Supplementary Data 1–10

Paper: PMC8065056
